Paper: PMC11752881
Source: Rummagene, which extracts columns of genes from supplementary tables. Genes are given as human symbols even where the study used another organism, and not in the table's order.

Column: fimmu-15-1490035.nxml-Table_2-Mutation_type
Genes (5): MLH1 SRSF1 SRSF6 TP53 U2AF1
